Source: Rummagene, which extracts columns of genes from supplementary tables. Genes are given as human symbols even where the study used another organism, and not in the table's order.

Genes (13): KLF11, SP3, KLF16, KLF10, SP2, KLF13, SP4, KLF1, KLF6, KLF15, KLF9, SP1, KLF3
Column: v1.xml-Table_10_1-ENSEMBLID; v1.xml-Table_10_1-Symbol

Paper: PMC12121306
